Paper: PMC10880229
Gene lists read by software from the paper's tables and supplementary files (Rummagene). Names were converted to human gene symbols, whatever the organism studied; row order is not kept.

Column: 12967_2024_4980_MOESM1_ESM.docx-1-Gene
Genes (8): GAPDH, GCAT, PHGDH, PIPOX, PSAT1, SARDH, SHMT2, ZSWIM4
